Paper: PMC13681113
Gene lists read by software from the paper's tables and supplementary files (Rummagene). Names were converted to human gene symbols, whatever the organism studied; row order is not kept.

Column: v1.xml-Table_1-Exposure
Genes (6): IKBKB, MTOR, PTEN, SCARB1, SLC2A1, TP53
